Paper: PMC13773294
Source: Rummagene, which extracts columns of genes from supplementary tables. Genes are given as human symbols even where the study used another organism, and not in the table's order.

Column: pone.0362860.s001.docx-0-Gene
Genes (23): BAX, BCL2, CASP1, CAT, CCL2, CCND1, CD14, CDKN1A, CXCR2, DEFB1, FLNA, FOS, FOXP3, HERC5, HMOX1, IRS1, JUN, LCN2, MYC, NLRP6, PAK1, SMURF2, SOD1

Column: pone.0362860.s002.docx-0-Gene; pone.0362860.s003.docx-0-Gene
Genes (8): CASP1, CAT, CCL2, DEFB1, HMOX1, MYC, NLRP6, SMURF2

Column: pone.0362860.s005.docx-0-Gene
Genes (72): AHR, AKT1, APP, BAX, BCL2, CASP1, CASP3, CAT, CCL2, CCND1, CD14, CD44, CDK6, CDKN1A, CHGA, CTSD, CXCL8, CXCR2, DEFB1, DPP7, FFAR2, FFAR3, FLNA, FOS, FOXP3, HDAC4, HDAC5, HDAC9, HERC5, HMOX1, ICAM1, IDO1, IL10, IL12A, IL12B, IL17A, IL1B, IL22, IL22RA1, IL4R, IL6, IRS1, JUN, LCN2, LEP, LYZ, MAPK1, MAPK14, MAPK3, MAPK8, MUC2, MYC, NFKB1, NLRP3, NLRP6, NOS3, PAK1, PPARG, RAC1, REG3G, RNF144B, SFN, SLC40A1, SMURF2, SOD1, TLR2, TLR4, TLR8, TLR9, TNF, TP53, VEGFA
